Paper: PMC12276311
Source: Rummagene, which extracts columns of genes from supplementary tables. Genes are given as human symbols even where the study used another organism, and not in the table's order.

Column: 41598_2025_12237_MOESM2_ESM.xlsx-Sheet1-Unnamed_3
Genes (42): CRY2, GAD1, CNR2, NAPEPLD, OPRK1, CNR1, DRD1, CRY1, GRIA2, AVPR1A, OXTR, AVP, NPY, ACTB, TH, PVALB, VIP, CDK5, OXT, SLC17A6, BMAL1, B2M, PPP1R1B, FAAH, MGLL, SLC1A2, PER1, CRH, GRIA1, CLOCK, GABRA1, CRHR2, OPRM1, SLC17A8, GAPDH, NPAS2, DBP, GHSR, DRD2, PER2, HPRT1, CRHR1
